Paper: PMC5612880
Gene lists read by software from the paper's tables and supplementary files (Rummagene). Names were converted to human gene symbols, whatever the organism studied; row order is not kept.

Column: v1.xml-Table_1-Name
Genes (21): ARG1, G6PC3, HK3, IRF4, IRF5, KLF4, KLF6, LDHA, MRC1, PCK1, PCK2, PDK4, PFKFB3, PGK1, RPIA, SLC2A1, STAT1, STAT2, STAT3, STAT6, TGM2
